Paper: PMC11458406
Source: Rummagene, which extracts columns of genes from supplementary tables. Genes are given as human symbols even where the study used another organism, and not in the table's order.

Column: Table1.xlsx-GSE25097-The_differentially_expressed_genes_in_GSE25097_cohort
Genes (1181): RRM2, PADI3, NOS2, CCL2, GREB1L, TTK, SLC9A9, DYDC2, EXO1, DIO2, PSRC1, CDK1, LRRC37A3, ZNF492, CFAP43, TMPRSS15, HTR1D, CAPN11, LGALS14, MCM2, MYCT1, JCHAIN, MAP3K9, ALDH3A1, ACBD7, TMEM198, LRAT, SFRP5, CSPG5, COL6A6, MND1, JCAD, HOXC6, ACTN2, CEMIP, SSX2, PRKAA2, CACNG4, GNAZ, FBN3, PAQR4, GMNN, GABRP, PYGO2, PTN, CLEC4M, GPC2, PLPP4, POU2AF3, SPINK1, SMPX, ASPG, GPC3, HOXA3, IDO2, SPSB4, SOWAHA, REG3A, ZFPM2, PLAG1, FCGR3B, SIX4, DPT, ELFN2, SEPTIN14, MMP7, CDKN2C, GRIA2, RHCG, IL33, LILRB1, GLDN, BRDT, AADAT, CRHBP, ALPK3, ANXA10, ZNF300, DIAPH3, MTFR2, ESYT3, MAPK8IP2, OLFML2A, KIF14, CBLN2, KLHL34, GPR19, EPS8L3, TIGD1, HOXD1, DISP2, PROK1, TMC7, PROM1, CST7, PDZRN3, LILRA3, CSPG4, MS4A6A, NPFFR2, WDR76, GPR65, SP5, MUC6, TNFRSF4, CYP27C1, PELI2, C1QL1, PROK2, GLMP, HHIP, SACK1H, C7, KNTC1, PRR11, TCHH, HIGD1B, KCNJ10, DACH1, EME1, CH25H, TNFSF4, MCM3, P2RY12, C9orf152, CELF5, TCEAL7, FIGNL1, STOX1, PRIM1, NECAB3, CCL23, PDGFRL, LAMA3, CR1, PLK4, ITGAD, GPM6A, H2AC14, WHRN, CLEC9A, MYO1A, SULT1C2, FEN1, PTGIS, KHDC1, PHYHIPL, COL14A1, GAP43, BUB1B, LGI1, H3C6, IL13RA2, GUCY2D, GCM1, KNL1, FBXO32, ADAMTSL2, C1QTNF1, BRIP1, TNNC1, ZKSCAN3, IRX3, F3, FMO1, RIBC2, PARPBP, ACSM1, CCDC3, ALS2CL, COL7A1, PRAME, TSLP, RBP2, THBS4, MSH2, COLEC11, SIX1, GTSE1, PCDHB2, CCDC163, SLC26A7, HMMR, PRICKLE1, HSF2BP, BUB1, LY6E, TTC39A, SLCO6A1, PITX2, SALL2, CDKN2B, PTTG1, ACTL8, DDIAS, SMIM24, CENPW, TIMD4, PIF1, DNMT3B, SLC25A47, SRARP, RASL12, FOS, MNS1, HELLS, PIGZ, PGC, MAP7D2, SSUH2, OLFM1, ORC1, EBF2, ARHGAP33, MRO, GMCL2, EBF3, JPH1, KCNJ16, KIF18B, PNRC1, PLK1, TMEM266, GABRD, DNAJC6, FPR1, CHRM3, GAD1, ZNF541, SLC4A4, HHIPL2, NME5, BORA, PDZRN4, MSI1, RFPL4B, SLC8A1, NTF3, NCAPG, PLXNC1, COL5A3, CPLX2, FGF23, CXCL14, CBX2, CAPN12, USP27X, OLFML3, XRCC2, SLITRK3, MMP11, MCM6, NR4A3, LPL, BMP8A, ALX3, TACC3, LRRC1, IGF1, FANCD2, CARD18, HOXA13, SKA1, ADORA3, PBK, SP8, COLEC12, FBXL16, HOXA10, KISS1R, IGFALS, STIL, BCAT2, IL1B, KCNU1, SKAP1, CYP17A1, PPP2R2C, CABLES2, NT5DC2, CDH12, ANKS6, SLC17A8, IFT81, VSIG1, STAB2, PFKFB4, UGT2B10, NDC80, MAPK12, CENPI, DAPK2, CFAP53, FADS2, LRRN3, FLVCR1, SCIMP, H3C10, CHST4, CEACAM20, CDCA4, KCNN3, RNASEH2A, SCGB1D2, PNMA3, EBF1, SASS6, PAEP, SOX13, CD244, PPBP, SIGLEC9, TBXAS1, FANCE, TMEM169, AMBN, CDH13, TNP1, ANKRD29, COL22A1, OSBP2, CNR1, PXMP4, GZMK, CYP27B1, SPON1, DRC8, MATN3, CENPF, EHD3, EPPK1, LOX, CXCL12, ZNF385D, MUC15, NCAPH, HOXD3, MAGEB2, ATAD5, LUZP2, SGIP1, CXCR2, STC2, FOXD2, IGF2BP3, CRIP3, ZNF257, GSDMC, PPFIA4, SERPINI1, NTN4, BPIFB2, SHOX2, TNNT1, UNC13A, HJURP, IL33R, FEZ1, MARCO, LRRC4, E2F8, PCSK9, CEP152, LHX3, LCN2, CCNE2, CCHCR1, CENPH, MMRN1, NALF2, E2F2, SAPCD2, ALOX15B, POLQ, MAGEA1, SSX3, PRIMA1, RNF157, ENTREP3, ISX, VSIG10, PAGE1, SIGLEC5, ANXA3, ADGRB3, ESR1, MOGAT3, EGF, CHRNA1, LCAT, FDCSP, MEX3A, RAMP3, ADAM23, CT83, FANCG, ENDOD1, IGDCC4, ZNF789, ANKFN1, POPDC3, PMFBP1, TREH, OIP5, C1QTNF7, GGT6, TRIM31, NCAPG2, SYT9, ENAH, REG1A, CEP55, CLEC4G, PLCE1, PLCXD3, CDC45, COCH, ANLN, FLRT2, PPM1E, NR6A1, TCN1, LRRC20, CBFA2T3, DBNDD1, AQP8, HOXD10, PLCD4, C20orf96, TRIP13, MMP9, FGF12, SLCO1B3, KIF4A, SPART, GABRR3, KIF20A, PTH1R, NAA11, GPR158, CPLX1, CDH10, GABRE, CSMD1, UBE2C, NHSL3, NUDT10, FBXO43, DCAF4L2, RTL9, PAGE4, SPC25, PDE7B, CDH19, CDC6, SPATS2, FADS1, RASD2, ZNF605, MFAP4, AURKB, SGO2, GRP, ERICH5, FIRRM, TGM3, FAM53A, HGFAC, PTHLH, H2BC11, JRK, CATSPER2, SLC2A5, ASIC3, ADM2, KMO, ULK4, TBXA2R, NEB, NEK2, PLA2G1B, CCL21, C1QB, H3C3, POU2AF1, CLDN10, SPOCK1, PRKAR2B, VTCN1, DCN, TCF19, GABRA2, CLUL1, GHRHR, HRCT1, HMGA2, CPED1, STXBP6, KIF15, ANKS1B, BMP8B, DUSP9, RMI2, SHCBP1, CDCA3, PTF1A, NOX4, TINAG, MKI67, RAB25, TK1, DBF4B, C1QTNF3, H2AC17, PHACTR3, ALX1, SFRP4, CCDC170, IL24, SHISA2, IGSF3, TDRKH, TERT, OSR2, SLC28A3, TUBA4B, SPIC, CENPU, ADRA2B, NFAM1, MFSD2A, SCGN, NQO1, NAT2, MAGEC2, SH3RF2, MAN1C1, WNT5A, NPY5R, HAND2, CRTAM, SLC44A5, SOSTDC1, TPTE, MAP10, FAM111B, FCER1A, POU3F2, E2F7, C9orf40, SKA3, HES6, SCAMP5, ZWINT, COL15A1, ARFGEF3, RAPGEFL1, EZH2, PABPC4L, ACOT8, SFN, CNTNAP4, NTRK2, DCAF4L1, UPK1A, CLIC6, SULF1, SOCS2, DTL, MT1A, TARBP1, EPCIP, TNXB, PCOLCE2, CEACAM8, TOP2A, TMEM79, GLB1L3, NKX3-2, PZP, NETO2, IGF2BP1, CENPP, GCNT3, CD4, SSX5, CDC7, FANCB, ACSM3, ZNF57, PRND, MAEL, OLFML2B, CLEC1B, BMPER, COXFA4L2, MT1F, EPHA3, DBH, EIF5A2, MYH4, EEF1A2, RAD54L, CCR1, ZIC2, GPSM2, NEIL3, ZBED8, NPM2, NALCN, ZNF682, RBMS3, OIT3, LRRC4C, MEP1A, DOCK3, CRISPLD2, CABYR, CBLN1, THBD, AURKA, PVALB, PDIA2, ESCO2, H2AC11, STRIP2, WFDC1, PLP1, MMS22L, KIF2C, SCTR, HIC2, CCNB2, NSD2, DLX6, MYOC, TIGD7, SYTL5, APOF, LILRB5, PLXDC1, CXCL6, TRIM45, MTBP, KLK11, AKR1D1, CDHR3, SMAD9, CYP39A1, EFCAB13, UPK3A, GRPR, SPDL1, EPHX4, ADAMTS13, ERCC6L, CFTR, KLHL23, ZIC5, TTLL4, TFPI2, IGF2BP2, SCN7A, ECT2, REN, CXCL17, SPINK5, KLRD1, LYVE1, MAPT, ITGA9, PCDH9, ASAP3, CDKN3, KIF20B, CD1D, MMP12, CCNO, ORC6, CHKA, EFNA4, COL8A1, GNAL, KLRB1, BHLHE22, HOXA11, SGO1, KRT12, TMEM132C, INMT, ADGRE1, SP6, PTPN13, C9orf57, BAIAP2L2, EFNB3, CENPK, C1orf74, PIEZO2, MAMDC2, POLE2, SACK1D, KCNK9, CDKN2A, CTAGE9, CIART, RADX, MYBL2, GABBR2, GXYLT2, VASH2, ONECUT2, PRRX1, CDC20B, PGBD1, TRIM59, ADAMTS1, MT1M, DNA2, SLC7A8, BCAS4, SUSD4, GJC1, ATAD2, COL11A1, MCM8, TRIM6, CD8B, CSMD2, UBE2T, GSTM5, EGFL6, MYOM2, RACGAP1, PPP1R16A, SMYD3, FGL2, CDHR2, APOBEC3B, HSPB6, ETV4, LDLRAD1, RBM24, NAAA, ZNF341, CNTD1, DQX1, SQLE, ELOVL4, FITM1, APLN, IGSF10, EOMES, E2F1, COX4I2, ASIC1, HKDC1, BLM, ASF1B, MYEOV, DMBT1, CYP19A1, ASPM, SLC22A12, TTC36, ADAM12, ACKR5, SERPINB8, MSTO1, S100A8, ZFP41, PRELP, HDAC11, RAB11FIP4, PKHD1, ECM1, MAD2L1, MAGEA8, SFRP1, GSTO2, IQGAP3, SOX11, FLNC, DSCC1, TRAM1L1, PI3, CNDP1, AFP, NXPH4, TLCD1, ANGPTL6, PLA2G10, CCL25, TROAP, LILRA2, TSPAN7, HOXD9, PPP1R14D, NOCT, FPR2, SCD5, LINGO4, CCNE1, MESP2, PLCB1, STEAP4, LHX2, ADAMTS2, KCNN2, MELK, TBC1D31, BNIP5, DTNA, RASL11B, DUOX1, LRRC19, SIGLEC7, ASPA, DLX1, AKR1B15, CKAP2L, GLP2R, ST6GAL2, FAM133A, CHAF1B, PRC1, TRIM71, MUC13, EGR3, AXL, LRP4, CYP1A2, UROC1, CTAG2, ANKRD34B, CAP2, GPR137C, FCN3, ARHGEF39, FMO2, KIF11, PTGFR, DCAF8L1, CENPM, FSTL4, FOXM1, KPNA7, SLC7A11, ENO3, ARHGAP11A, CFAP47, CCNB1, SOAT2, CD207, SPX, SYT3, CENPQ, P2RY13, AGBL3, HMGA1, FBXL18, CDC25A, SPAG5, SEPTIN3, ADCY6, HGF, CENPE, SLC45A4, SEMA6C, SLITRK6, LIFR, CENPN, FERMT1, ARHGAP10, FOXF1, CCNP, ADAMTS18, RGS18, ASRGL1, SMC1B, IGSF1, KRT20, SVEP1, CLTRN, ANK3, MAB21L4, SLC5A11, RNF150, ATP6V0D2, ROBO1, ST6GALNAC5, CD109, CD5L, LILRA5, TM4SF20, TRIM17, CFP, SULT4A1, CD34, LIN28B, MDK, NOX1, DNAH14, HOXC9, FANCI, ID4, GINS4, BARD1, TLDC2, S100P, RRAGD, NGFR, GNA14, RNF43, SLN, RASGRF2, SUV39H1, G6PD, DSE, DTYMK, ADAD1, REG1B, RDM1, FAM81A, RNFT2, LAMC3, CTNNA2, EFNA3, ZNF461, RFX6, RSPO3, L3MBTL1, KBTBD11, MAGEA12, GSTZ1, TMEM74, CEACAM6, PLEKHH1, LRRC55, SCN1A, SPINK4, CDCA2, CETP, SLC19A3, IGDCC3, ITLN1, SCARA5, PTGDR2, BMP7, GUCY2C, KCNMB3, DNASE1L3, DSN1, KIF18A, GAREM2, DLX2, CCNA2, TMEM26, GDF2, NCAM1, GPR37L1, FREM2, WDHD1, PTGER2, TMEM154, B4GALNT1, TMC5, CILP, PAMR1, PXDNL, PLAC8, AKR1B10, C1orf162, RAD51, DEPDC1B, MAGEA11, ADGRG7, SCRG1, CD69, ITPKA, ZSWIM5, TCF21, CKAP2, MT1X, RFC4, FOSB, TSPYL5, FCN2, GADD45B, DIRAS3, DKK1, RETREG1, DACH2, SRPX, RDH5, PTGIR, KLK10, COLEC10, ADAMTS17, BTNL3, UGT2B11, HAMP, LAMA2, AUNIP, ITGA11, PLIN1, LPAR4, NPY1R, LYPD2, RHBDL3, FGD1, CDC20, ESM1, PAFAH1B3, MCM10, KIF23, MYCN, KCNE5, RND3, FBXO27, ZNF792, ZNF385C, PYCR1, CCL19, KIFC1, C5orf58, PASD1, CNKSR2, PGM5, EDNRB, CCDC34, ZIC4, ADRA1A, MRAP2, H2AC20, MAGEB1, ID1, CEP72, ERC2, MAGEA4, CENPA, SIGLEC16, LHX8, ZNF648, MAGEC1, NUF2, CLGN, CNTNAP1, PLVAP, FAM222A, FUT2, CELSR3, BCO2, SLC6A8, ZNF432, EYA1, RPL39L, VIPR1, GAS1, WNK4, SAGE1, PTGS2, C5orf34, COL2A1, CEL, CORIN, COL24A1, ZNF519, ATP6V0A4, PDGFRA, NXF3, BCL9, TICRR, LIN9, SHBG, RAD51AP1, SLC5A1, THY1, ZSCAN2, FDPS, SLC26A6, KCNK17, FOXN4, SELP, LY6K, H2AC8, SCIN, ANGPTL1, TEK, CYP7A1, DLGAP5, APLP1, NRXN3, PDE4C, LRRC69, ECRG4, CD8A, RTKN2, SOX12, CAMK2N2, GINS2, ALKAL2, SEZ6L2, RECQL4, CYP26A1, VIL1, P3H2, OTUB2, CD163, SLC6A14, IRX5, SRD5A2, HOXD8, CLDN15, SHISA4, CDCA8, CCBE1, C12orf56, RBP1, KDM8, SLC16A4, CDCA7, CTHRC1, CA12, TEX11, LPA, DIPK2B, VSIG4, TMEM106C, ACSL4, CLEC12A, ARID3A, BRCA1, MT1HL1, SEZ6, TRAIP, HMGCLL1, SIX2, FAM180A, CLRN3, CSAG1, CDCA5, ANKRD55, IL18R1, FOXG1, CLDN18, SMO, TMEM82, CDC25C, ZNF572, CNTN4, CTSV, CLEC3B, CHEK1, ZNF404, GGT5, GSTA4, ZNF793, TBC1D16, ADH4, TPX2, UGT2B28, PFN4, SEMA6D, PTPRB, SSC4D, SEMA5B, TESMIN, NUSAP1, DYNC1I1, CIP2A, GNG4, PAX6, SIGLEC11, COX7B2, TLX1, MYBPC1, S100A12, BMP5, HAVCR1, KIF24

Column: Table1.xlsx-GSE84402-The_differentially_expressed_genes_in_GSE84402_cohort
Genes (1198): CYP2C19, ATAD5, SOX12, LCAT, BEX2, PRKCD, DCAF16, TKT, ANXA10, MARCO, UBAP2, MRO, PKN1, ALKAL2, ALDH6A1, ZFP82, GCGR, GPD1, G0S2, EIF5A2, POLR3C, SATB1, CCDC124, COLEC10, KLF2, EPHA2, CNOT11, MSTO1, KCNJ8, HGF, TMEM98, TCF19, PEG10, KBTBD11, MAT1A, ID1, H2BC15, ADGRA3, PRELP, SKAP1, GRAMD1C, C1S, HIGD1B, CUX2, HS3ST3A1, DUSP5, C1QTNF1, CPEB3, CHI3L1, BYSL, WNK4, LILRB2, MST1, GAS1, BDH2, CCNE2, CYP8B1, INHBC, C8A, CNTN4, RCAN1, NCAPG, RRS1, BRI3BP, IER2, PALM2AKAP2, CENPH, GDF2, MOGAT2, PTGIS, C1orf162, SALL4, SF3B4, NUP155, BARD1, ZNF385B, LRRC55, DDX39A, SIGLEC1, ORC1, SIGLEC11, MT1X, MT1M, IDI1, OLFML3, ANKRD55, BMP5, DHODH, ADAMTSL2, CYP3A4, RFX5, DLGAP5, ORC6, TPMT, HOXA2, CD160, MSRA, BHMT, CHRM3, BCO2, ENO3, HGFAC, ZNF600, LMNB1, DCXR, HELLS, INAVA, CRISPLD2, EIF3H, LTBP4, OPTC, CPT2, SLC6A8, ZKSCAN3, H4C8, EPHA3, ASNS, RIPK2, EXO1, NRSN2, PLA2G5, IVD, H3C8, CKS1B, SLC27A5, OR13C4, LDHD, FAM13A, CYP2A7, SLCO1B1, STEAP3, CDCA5, PLGLB2, PTK7, C5orf34, TRIM59, PTPRB, ACSM2A, TTC36, SLC25A6, AXL, ARMCX2, NEU1, LIG1, SSUH2, TP53I3, TMEM97, TP53BP2, MCC, CCDC172, RAD54L, SLC4A4, SPC24, PRG4, MYO5C, UROC1, MME, SMKR1, FEZ1, SOX9, SRM, KLRF1, WDHD1, HAO2, MIF, CABYR, SLC38A4, F2, SLC22A7, RAD51, ARID3A, PCLAF, PLSCR4, HMGCLL1, TSHB, VARS1, SLC1A1, RAB3B, IQGAP3, SUV39H2, GPT, ST6GAL2, MUC6, TRIM16, ZNF883, CYP2J2, TUFT1, CAVIN2, NSMCE2, MFSD2A, CLTRN, CD24, FGR, EFNA3, PSD3, SOCS2, CCR6, AR, CAPN3, TNS2, FNDC4, PLK1, CLEC1B, ADGRE1, GIMAP4, PUS7, NGF, PEAR1, ATP8B4, SMYD3, TEK, HGD, RAD51AP1, FDPS, NAT1, CDCA7, CES4A, TUBB2A, RAMP3, F11, CCL4, SGO2, POLR1G, MRPS21, CYP4F2, BIRC5, MEGF10, ABCA6, LY6E, AKR1C3, VSIG4, C6, LDB2, ZSWIM5, ACO1, C1R, NR3C2, RECQL4, TSC22D3, SLC10A1, ANGPTL6, FXYD6, ECHDC3, CAT, ERRFI1, CCBE1, MTFR2, ADSL, NLE1, NUDT6, ANLN, INCENP, KCND3, SERPING1, PLXNC1, ACACB, UBE2C, SGCE, GNGT2, NOSTRIN, SYNPO2, PYCR1, AQP9, TRMU, NPM1, E2F5, RRM2, POLE2, NTAQ1, HAMP, CD69, TUBG1, GNMT, ADRA1A, ABCB4, ZNF813, ISX, TLCD4, CENPM, SIGIRR, PLEK2, TUBB2B, PTGER2, PGP, TMEM106C, ONECUT2, POLD1, MAN1C1, HPD, PCK2, PRC1, FGA, FCMR, TBXT, KIF11, PSMD4, EMILIN1, NTF3, PHYHIPL, ASPM, HSPB1, PDE4B, GLYAT, OGDHL, GPR171, TFPI2, ALX3, NRCAM, KIF2C, AGL, MCM10, CCT5, CDCA2, SHCBP1, DEPDC7, SERPINA10, METTL21A, SORL1, DBNDD1, CD4, SLC17A3, MKI67, TOMM40L, PDCD2L, SMIM24, CLRN3, DIRAS3, NPR3, ACSM5, ABHD6, RACGAP1, PNPLA7, NCAPG2, OSR2, RGN, AGXT, UGT2B28, CYP4F11, RBP5, S100A12, B3GNT5, PON1, PBK, SPC25, CDC45, P2RY12, PPIL1, GAS2L3, GADD45B, NAAA, NR0B2, CIDEB, FAAH, C8G, ARFGEF3, POLQ, NAT2, ADAMTSL3, SULT1A2, BCL9, FHL3, DNALI1, DNAJB11, BCHE, MSH2, TET1, XPO5, UBAP2L, UPB1, ALPL, UBXN10, PPL, OCA2, CCNA2, SLITRK6, STXBP6, TMEM45A, FCAR, MYOT, MXD3, ABAT, LRATD1, APOA5, MYBL2, KATNB1, PTGER1, GCH1, CLN8, PSMB4, CYP1A1, AZGP1, HOMER3, CDK4, ADGRG6, MFAP4, GJB2, HPX, SH3TC2, PLG, NEIL3, ETNPPL, CDC20, STEAP4, PHYHD1, SHOX2, KRT16, TUBE1, ITGA6, ITGA2, ASPDH, MOGAT1, KNTC1, CFI, NEK2, KIF15, MTBP, SLC28A1, CDCA7L, SLC16A2, CD14, LPL, GHR, ABCG2, ZNF83, ZMYND12, SCN7A, SULT1A1, TMEM100, TCF21, LRRC69, AADAT, MYO1F, SYNE4, GPR65, HOGA1, COLEC12, SLC22A1, NFKBIA, RPL8, CELSR3, AKR1D1, QDPR, FMO2, KIF26B, RERGL, ANGPTL3, LHX2, MAMDC2, ATF5, NDRG2, HHIP, CENPE, RPRML, CFD, IVL, FNIP2, KDM8, ADH1B, SLC25A15, CENPL, SUCNR1, ANO1, LECT2, RBM24, CKAP2L, CA2, SPINK1, ACSM3, CD180, AACS, HBB, ZG16, CYP4V2, MRAP2, TRIM24, ROBO1, CENPQ, SOAT2, A1BG, CCL19, DBF4, C1QTNF7, ILF2, BUB1, ABCB11, CDT1, ITIH1, SIGLEC16, MASP2, SYTL5, CD163, GMNN, MBL2, LRRC1, CPXM2, HMMR, TTC13, CPNE1, C7, GBA3, THBD, CLGN, BORA, P3H4, ADH1A, RTP3, CTH, PRR18, LRG1, GTSE1, BOLA3, SMC4, UPK3A, PGAP4, MCM2, DTL, KIF23, ETFRF1, LSM4, GGT5, OVOL1, ADH6, MPC1, MYCT1, VXN, PROZ, MAGED2, B3GALNT1, ACLY, TFR2, HMGA1, TPD52L1, RIPOR3, PITX2, CYP2C8, NHERF2, RYR1, ZNF792, DBH, DDR2, AURKB, RGL1, APLNR, PEMT, ACSL4, RUNDC3B, DARS2, LRP11, NR2C2AP, NOL7, ARHGAP42, MAB21L4, SOX4, RAC3, EDN1, LAPTM4B, ZNF256, PTPRD, LYSMD1, TM6SF2, GYS2, DTX1, KIF18B, LYVE1, SLC35D1, ALDH4A1, RHBDL1, SHBG, GCNT3, GIMAP8, PGM1, CYP26A1, RAN, ENG, DMGDH, STIL, MAPK13, SMPD3, CHD1L, SLBP, ZSCAN16, ECHDC2, CPNE7, CLDN10, E2F8, NR1I2, SDS, ZFP69B, GREM2, PITPNM3, PSRC1, IGF1, C4orf46, SAMD4A, IL7R, ATAD2, IARS1, FTCD, MFSD6L, MATR3, EGR1, SBSN, TTR, CCL23, ISG20L2, THBS4, MPDZ, GREB1, TYMS, CSRNP1, RFC3, ACTL6A, COL9A3, OIT3, DACT1, TAT, EMX2, GOT1, ZFPM2, KPNA2, YWHAZ, VIPR1, SLC39A4, GABARAPL1, MT1G, FAS, ASS1, RND3, C8B, SP8, GCDH, GPSM2, ANGPTL1, ATP9A, PZP, PCOLCE, STOX1, CSHL1, HAPLN1, UBE2S, KLRB1, LRRK2, EIF3E, MCM3, EGR3, KIF20A, RDH16, BLM, CCL22, KIF14, CCL21, ACADL, MT1F, WASHC5, AKR7A3, HK3, TTK, MS4A6A, VPS72, JCHAIN, FOXF1, TCEAL9, NEB, TPX2, SNRPD1, NRG3, NUSAP1, CYBRD1, ECM2, IGSF1, CFHR3, PPBP, PALM3, GNG4, FEN1, SKA3, NPDC1, HAO1, FMO3, CKAP4, ZGPAT, NOA1, CCDC3, TIMD4, NUDCD1, SLC25A47, UXS1, KIFC1, PCK1, ACSL1, CCDC34, COL6A6, HECW2, F9, ENPEP, SACK1D, HP, CEP55, ALDH8A1, CYP3A43, ACE2, TAF1A, TK1, LILRA6, SELE, GAL3ST1, FCN2, MT1H, F8, GDAP1, EXPH5, ADGRG7, KCNK5, DLG5, GRIN1, SPRYD4, SLC27A2, VMO1, NCAPD2, CYP7B1, GABRP, IGFALS, MS4A7, AFM, PFKFB1, AMDHD1, TROAP, ART4, PKN3, SPDL1, STARD5, TEDC2, CDA, COCH, TLCD1, PLAAT3, IFITM1, GADD45A, E2F7, PLAC9, GCKR, CENPK, CTNND2, CLDN14, COPE, SFRP5, KLKB1, USP43, RAB11FIP4, FXYD1, RRP9, NAXE, DEPDC1, TRIP13, RCL1, TIAM2, HSP90AB1, EGR2, RMI2, ZNF607, TATDN1, FYN, NUF2, PTPRN2, TBX15, EZH2, MMRN1, PLAC8, CDH19, H2AZ1, EFHD1, NETO2, TSLP, ZMAT1, ZNF280A, UBE2T, MCM5, JUNB, DYNLRB2, PDE7B, PXMP2, ABCA8, RORA, SAMD5, TAFA4, NR4A2, LYPD1, CYP2A6, CDC7, CORO2A, SMIM14, NDST3, APOF, SALL2, FOSB, WFDC1, CLEC4M, CDCA3, GINS1, PHF19, RNF125, AASS, PON3, ECT2, TKFC, TMOD1, FZD6, GSTZ1, CDH13, ZNF320, ADAMTS2, F12, ARHGEF39, NCAPH, LPA, GASK1A, CDCA8, ANG, TENM1, XDH, ACACA, MDK, KIF4A, HAAO, SLCO1B3, SAC3D1, TSACC, VRK1, FAM149A, CDC6, TGFBR3, PAMR1, FCN3, IL33, FAM81A, ANK3, UGT2B15, MCM7, DBN1, PLPP3, UPP2, ASPA, FBP1, ZNF706, CMTM4, POMK, IGF2BP3, RASD1, GPR146, FPR1, ATP6V1C1, AURKA, MAGED1, FAM222A, H2AC17, CYP2B6, MCM4, COLEC11, TMEM65, CH25H, GPC3, ATIC, TOP2A, BRCA2, SRPX, RBL2, SLC46A3, TBC1D31, ACOT6, MACROH2A2, SLC16A4, CXCL14, AGXT2, VPS45, SLC1A2, STAB2, ADAMTS13, FOXM1, PTN, KLF4, CHEK1, KIF18A, BCAT1, TACC3, BBOX1, SERPINA4, PTH1R, SPIC, SPAG5, PTTG1, IMPDH2, CDC25A, ZNF581, NFKBIZ, UHRF1, ASF1B, TRIM22, FAH, MT1HL1, FNDC5, CNGA1, PTGS2, SLC9B2, PVRIG, SPATA18, PSPH, PIMREG, PPAT, ZNF165, NANOS1, NME1, CENPF, C1RL, CXCL12, HAL, EPHX2, ALDH18A1, CAP2, CXCL2, MRPS23, LIFR, ST3GAL6, PLIN4, BMPER, MASP1, TXNRD1, ERICH5, KHDC4, EDNRB, LPAR2, ZFP36, IGFBP3, GPM6B, LAMA2, GIPC2, LMNB2, MRC1, ZWINT, SPP2, TIGD1, ALDH1A3, IGF2BP2, ZNF8, CCDC112, NKG7, SLC25A25, THRSP, STAB1, ZFR2, BUB1B, CDKN2A, SKA1, GUCY1A1, ZNF260, KAZN, CFHR4, SLC3A1, RIDA, DNASE1L3, PABPC3, HJURP, P3H2, MCM6, ECRG4, DCAF13, DSCC1, PPARGC1A, PROS1, ESM1, TMEM147, ZNF93, PPP1R9A, INMT, CD1D, MND1, SEC14L2, STK39, ECM1, CPD, DTNA, MT1E, PLCXD3, H3C2, CDKN3, CKS2, PBLD, PPARG, EHD3, FOS, MMP12, PARPBP, HSPH1, EHHADH, S100A10, ARHGAP25, CYB5D2, KMO, SERPINI1, LAMC1, P2RY13, PRAM1, NPY1R, GNAO1, ACTR3C, NGFR, RNASEH2A, TIAM1, CCNB1, MPIG6B, CTHRC1, TRIM71, PCNA, ZIC2, SLC31A2, FCGR2B, ALDH1B1, PAQR4, GRHPR, CTSO, HPGD, CSE1L, SSR2, CTNNA3, PRKDC, ZNF572, GLS2, MSLN, GZMK, MUC13, CYP3A7-CYP3A51P, PLPPR1, CEP131, IRAK2, ZNF468, G6PD, PRND, FLVCR1, PSMC4, HPR, LILRB5, RETREG1, SERPINE1, BCKDHB, CYP39A1, RAB17, LRRC3, MRGPRF, GNAZ, DUSP12, ETFDH, CHST4, POU2AF3, COMP, FETUB, GNE, SASS6, DEPDC1B, GNA14, CYP1A2, SAE1, CRHBP, RBMS3, OLFML1, RAPGEFL1, CYP4A11, HMGB2, TRAM1L1, PRIM1, CDHR2, STX11, LRRN3, TMEM119, COL15A1, ITIH6, TMEM47, ABCA9, GPHN, DUSP1, ACAA1, CLIC2, GMNC, FYB2, IL1RAP, PAFAH1B3, CACYBP, RPL39L, NPW, LINGO1, HERC5, NVL, TPPP2, TDO2, ENY2, COXFA4L3, ACADS, IDO2, C11orf96, DCN, MUC5B, DPT, ZNF681, CCN1, STX6, ACKR5, NPB, FAT4, TTPAL, PER3, NAP1L5, ALDH2, CNTN3, REEP6, HESX1, CCDC137, SQLE, GSTA4, KLHL23, CNDP1, PGLYRP2, MT2A, RSPO3, CDK1, NAMPT, BGN, ASAP1, AVPR1A, NDC80, SPATC1L, FAM111B, PVALB, ADORA3, FABP5, C9, TMEM201, KCNN2, MAD2L1, PCDH9, ADH1C, MICU3, PPP1R3B, CCDC134, LRPAP1, CLIC1, EFNA4, CETP, HSD17B6, CLEC4G, ACMSD, CPED1, DNAJC6, NT5M, ADH4, GPT2, CHST7, SLC41A2, SRD5A1, TRPV4, GPM6A, FBL, SULT1C2, HCLS1, SRD5A2, NR4A1, CENPW, MRPL9, SLC37A4, DACH1, MTTP, CD5L, PIK3C2G, TRAF2, SNRPB, CTRC, PRR7, NDRG1, CDK5R1, OIP5, FANCI, SLC13A5, NR6A1, CXCR2, TCIM, STIP1, TMT1B, ADRA1B, CFP, CYP2C9, PDE2A, ANTXR2, PLVAP, RFC4, ANO3, KLHL2, JUN, HSD11B1, BAAT, ASPG, MELK

Column: Table1.xlsx-GSE174570-The_differentially_expressed_genes_in_GSE174570_cohort
Genes (359): REG3A, CAP2, LIPC, BMP10, SULF1, EVA1A, SORT1, THBS4, ACSL4, CAVIN2, WASHC5, PHYHIPL, NQO1, TSPAN8, NIPAL1, DCAF13, ADGRG7, VSIG4, BDH2, RSPO3, GMNN, GPX2, SQLE, APOF, RAB3B, PLPPR1, APOA5, CLTRN, ZSCAN31, MAN1C1, KLKB1, COLEC11, BAG2, CD24, FHL1, TCF19, SMYD3, CDHR2, C8B, GYS2, CCNA2, EDNRB, C12orf75, UBE2T, ALDH8A1, DCAF4L2, AURKA, CCNE1, GLYAT, ENAH, ALDH3A1, FAP, UBXN2B, UGT2B11, CLEC4M, CFP, MT1M, IGFBP3, KCNN2, P4HA2, ITGA6, CDC6, RRM2, COX7B2, METTL18, OSBPL3, MUC13, ASPM, CCL20, KLHL23, SMIM24, ESM1, C7, ZIC2, MNS1, IDO2, PDZK1IP1, IL13RA2, MT1H, AGTR1, UROC1, EGR1, PLIN2, ACLY, SPINK1, MS4A6A, ATAD2, OIT3, ACKR5, ACSL6, TRIM16, SLC12A1, COL15A1, CYP2C8, AKR1D1, C9, CD163, RCAN1, CCDC34, AKR1B10, C1QTNF3, CXCL14, POLE2, TOPBP1, S100P, CCDC102B, DLAT, PHGDH, KMO, SERPINI1, POSTN, TMPRSS2, ETFDH, PIEZO2, IGF2BP3, CCDC170, COCH, LPGAT1, LCN2, PAGE4, CA12, H2AC11, CYP4A11, VCAN, RGS5, GABRE, CCN1, ZHX1, FOS, CKS1B, ZWINT, AQP7, TM4SF20, ZFP1, SFRP5, MAD2L1, BCO2, MAEL, ZG16, CAPG, CDK1, MPC1, PRKDC, ECT2, COA6, AFM, GBA3, FBP1, LRP11, CD14, CYP17A1, SLC38A6, LIFR, FAM13C, FCGR2B, A1BG, CHML, COLEC10, IL33, SPP1, COL1A2, PLIN1, HAL, GPNMB, CXCL11, PDE2A, MAP2, PPP1R3B, C8A, SERPINA11, DENND10, ASS1, ME1, TES, DLC1, LIN28B, ACSM3, ROBO1, TXNRD1, MT1F, CNTN3, DLG5, SPARCL1, GLYATL1, MAGEC2, SOWAHA, HGFAC, HHIPL2, CD4, DTL, TBCE, PIR, ZNRF3, GINS1, HSD17B2, SLC7A11, TMEM45A, COL2A1, CYP3A43, COL1A1, SMC4, CALCA, RBIS, GHR, CDKN2B, FCN2, FOSB, GPM6A, TKTL1, GPC3, CLGN, TRIM55, CYP7A1, MRC1, GADD45B, TMEM65, SLC25A47, STK39, CRHBP, NGFR, PDK1, GSTZ1, HAMP, EPHX2, SSX1, MT1G, CLEC4G, MT1X, EPRS1, PHLDA1, SLC22A10, PGLYRP2, DNASE1L3, CCBE1, ARL4A, ZBTB41, H3C2, CLVS1, NAT2, THBS2, CYP2J2, HOXA13, CDCA7, MASP1, DHODH, TARBP1, ASPH, GNPAT, EZH2, RDH16, LAMC1, STEAP4, CD5L, SPP2, PM20D2, CADM1, OTUD6B, SLC22A1, STEAP2, UGT2A1, GADD45G, MFSD2A, OIP5, CEMIP, FOLH1, H3C4, F9, AKR1C3, ODAM, BBOX1, FZD6, SRD5A1, PTH1R, DKK1, COL4A1, APOA1, XDH, EHD3, RARRES1, E2F5, HEY1, CLRN3, CXCL12, CCNB1, ASNS, ZNF208, TOP2A, AVPR1A, SRXN1, MARCO, OLFML3, KRT20, FXYD1, STAB2, LCAT, AKR1B15, XPOT, SOCS2, CCDC3, FAM180A, SLC7A8, CYP1A2, SRPX, MRNIP, CILK1, ACAA1, TOX3, FCN3, SPOCK1, AXL, IGF1, IL1RAP, TPX2, DCN, COXFA4L3, TMEM106C, LAMA3, HSD17B13, ADAMDEC1, PEMT, AADAT, TMEM98, AGR2, CYP26A1, CETP, SRD5A2, BGN, FBLN5, MT2A, LPA, HAO2, MFAP4, AQP3, KRT23, MET, LYVE1, UCHL1, CNDP1, PODXL, GGH, CH25H, DNAH11, STMN1, CLEC1B, RND3, HBB, TUBE1, CYP39A1, FABP1, BMPER, MDK, ASPA, STAB1, TSPAN7, LY6E, UGDH, PI15, ANXA10, CYP2B6
